Paper: PMC5446422
Source: Rummagene, which extracts columns of genes from supplementary tables. Genes are given as human symbols even where the study used another organism, and not in the table's order.

Column: 41598_2017_Article_1592.nxml--Contig
Caption: molecules not found in the A. bisporus genome which ranged in size from 0.5 kb–**1**  Viral RNAs sequenced from samples of A. bisporus fruitbodies and their length and homology to known virusesC23-C1C40C3C6C2‡ Odontoglossum ringspot virusC4C5C8C13-C18-C14C7C10C9C15C11C41C21C21aC22‡ Hydrangea chlorotic mottle virus
Genes (11): C12orf57 C2 C3 C4A C5 C6 C7 C9 CNOT11 PLAC8 TBL1XR1
